Paper: PMC4324439 (part 3 of 5)
Source: Rummagene, which extracts columns of genes from supplementary tables. Genes are given as human symbols even where the study used another organism, and not in the table's order.

Column: pr501005v_si_002.xlsx-293T_HA-HERC2_F5-HERC2_Fragment_5
Caption: pr501005v_si_002.xlsx
Genes (332): MRPL37, PSMC4, DDX6, PRSS3, PSMD2, GTF3C4, KRT8, CCDC91, ACTB, HNRNPAB, LTV1, SEH1L, SCARB1, SEC16A, KRT72, SNRPE, TIMM50, USP48, SNRPD3, KHSRP, PSMD14, DDB1, PSMC1, DNAJA2, ATP2A2, PSMC3, DDX3X, TUFM, LSM12, PRDX4, PSMB5, IGF2BP1, PSMD1, HSP90AA1, NAP1L1, DNAJB11, COPS4, PRPF8, CNNM4, HUWE1, TCP1, RBM39, SKP1, NPM1, CCT8, PSMB7, AHCY, ENPP1, KRT10, IMMT, PFDN2, COPB1, CTTN, NR3C1, SNRPB, USH2A, UGGT1, PPP2R1A, WAPL, SNRPD1, ATP5F1B, EPHA7, KRT14, CTNNB1, MID1IP1, SLC25A3, WDR48, SLC25A5, KIF5B, RPL18, CUL4A, PSMD7, SEC31A, C1QBP, TRMT112, PSMA3, CNP, HNRNPH1, RPS2, CCDC47, SDHA, CHCHD4, RPL38, SPTBN1, ANGEL1, CBX3, RPL3, SLC25A13, FASN, CALM3, RPS4X, P4HB, ANXA2, EIF3I, SEC24C, ALDH16A1, HSPA5, DCD, YBX1, PSMC5, TRAP1, PSMB3, EIF3B, STUB1, PABPC1, PCMT1, WDR59, VCP, RUVBL1, HSPD1, EPCAM, PHKA1, TNRC6C, KRT9, EIF3F, PCBP1, KRT16, HNRNPR, QPCT, RPL17, KRT1, YAE1, TRIM28, CAND1, AIFM1, PSMD13, RPS3, ATP2B1, EEF1B2, IGF2R, CDKN2A, DYNC1H1, RPSA, HSP90AB1, SSBP1, SPAG9, TUBA4B, H1-4, PRRC2B, RCN2, TUBB2A, TUBB6, PSMA1, ESYT2, DSG1, PSMB1, FUS, HNRNPUL1, PSMD12, NME1, ELP1, PPP2CB, HSPA2, RPL23, MACF1, EMD, NFKB1, RPS6, HSPA1B, PSMD6, HSPA6, HNRNPK, SRPRB, SMARCC2, WDR24, HSPA4, RPLP2, CFL1, USP9Y, PPP2R2A, HNRNPL, CDC37, SNX2, RPS8, DPF2, DSP, RPS18, OCRL, EIF3M, NUCLEOLIN, MYOC, RPA1, AGL, PSMD11, EEF2, GFPT1, SEC23A, SLC1A3, EIF4G1, SERBP1, ZNRD2, SNRPG, GCC2, PSMD8, FDFT1, PSMC2, PTK7, MIOS, PPP6R3, HMGCL, PRKDC, HACD3, TNRC6B, TUBB, HSPA4L, UQCRC2, SUGT1, EIF3L, RPL11, PRDX1, ECD, RBBP4, EIF3E, EIF3G, EWSR1, BSG, EIF3A, MTR, CAMSAP1, PSMA4, HNRNPA3, LRRIQ1, YPEL5, SENP3, MYH9, LGALS3BP, LBR, GNAI1, CTNNA1, HECTD1, EIF4A1, RPS27, SMU1, CAD, KPNA2, TIMM13, UBR4, TUBB4B, YWHAZ, HNRNPA2B1, DST, KRT2, PHKA2, GCN1, GGT7, EIF3D, CDK4, PSMB6, RPLP0, HNRNPD, CANX, PSMA7, TAF15, UBB, CCT2, PIP, CLTA, RPL10, HSPA1L, CARM1, BIRC6, PRMT1, PRKAR2A, HERC2, TIMM23, EEF1A1, PSMA6, STRAP, RPS28, PSMD3, EEF1G, DDX5, PGRMC1, ATP5F1A, PHKG2, HLA-B, RTCB, ATP1A1, MRPS21, HSPH1, FLNA, HSPA8, G3BP1, MYO6, SNRNP70, PSMD4, EPPK1, MON2, HNRNPM, RPS20, MTMR3, PCBD1, HSPA9, RNMT, DLST, EIF3C, PSMA2, UCHL5, TFG, SF3B3, BAG4, MAGED2, MTMR2, TUBA1B, DDX1, PLOD1, SDHB, CCT5, EIF3K, DNAJC7, HNRNPH3, HNRNPU, PHKB, SEC23B, PSMB2, CLTC, PSMB4, BAG2, UPF1, EFTUD2, LARS1, EIF3H, HNRNPA1, PSMA5, GAPDH, IRS4, DNAJA1, PPIL4, PSMC6, SNRPC, DYNC1LI1, NEK11

Column: pr501005v_si_002.xlsx-293T_HA-HERC2_F6-HERC2_Fragment_6
Caption: pr501005v_si_002.xlsx
Genes (745): KPNA2, TUBB, RPS20, CSDE1, PFAS, FKBP8, AIFM1, ASPM, POLR2H, CEP170, POLR1C, CCT2, ACBD3, NUP93, PHF2, HSP90AB1, EPHA7, TMEM33, COIL, MYO5B, AKAP8, WDR5, RARS1, ACLY, MOCS3, DNA2, MTHFD2, NDUFS2, RPS3, NONO, GTPBP1, SLC27A4, KIF3A, RPL3, RNMT, HNRNPA2B1, KRT14, SF3B3, RPS15, ATXN2L, KRT16, SFXN2, C1QBP, RPS3A, RPL6, RHOT2, RPS15A, BAG2, PPM1B, ACTL6A, GTF3C4, NOL6, UNC80, DNAAF5, HAUS2, RUVBL2, ARNT, IFT122, ATAD3A, EPRS1, KRT9, NUP205, DDX50, ACADSB, RAP2C, RECQL4, TMX3, EMD, HERC2, CAD, PPM1G, SMC2, POLRMT, VWA8, NUP214, RPL15, SHROOM1, TRA2B, WDR6, BAG4, LSM12, HPS6, PRKAR1B, SF3B6, RPS9, RPL27, MCM7, AKAP9, EWSR1, ETFA, HSPA8, TUBB3, SNX9, USP11, CCT4, RAF1, GPAT4, CCT6A, ATP1B1, FXR2, LRPPRC, SPECC1L, RPL11, SNRPB, ASCC3, CANX, SNRNP200, RBFOX2, RPL12, RPL10, HSPD1, MLF2, NAA10, TFAM, FANCA, RPL24, EIF3A, KLC2, STRAP, YWHAZ, LRRC7, SNX6, SNRPC, CDIPT, UGGT1, GALC, KRT8, JPH1, IPO4, SPTLC2, SLC2A1, ACTB, RPL35, SKP1, BSG, TYSND1, ARCN1, PSMD3, PSMA1, RPL5, PEX1, CALU, VSX1, HNRNPA3, ATP1A1, EIF3F, KRT1, CFL1, ATP5F1C, POLR2A, TCAF1, PDCD2, VARS1, LRRC34, VDAC3, PDHB, HAT1, KIDINS220, HAX1, FXR1, RPL19, DENND4A, PHB2, TXN, MAP1B, MEN1, EIF3I, RPS5, DARS1, LRP2, KBTBD6, SMARCA4, NEURL4, CCAR2, H1-4, MAT2A, RNF31, ELOC, SUGT1, IRAK1, SEC24B, PSMC5, PSMD14, PCBP1, RNH1, RBBP7, HNRNPDL, DPM1, ANAPC7, LOX, TARBP1, RAN, GFM1, QPCT, PDIA6, TUBA1B, STK11IP, ANKRD17, PRKAR1A, RUVBL1, PSMC3, RPL7, SARS2, AFG3L2, SNRPE, RPL17, PUS1, ARAF, GPN3, ELAC2, MYO9B, UQCC5, STK25, SF3B2, MLLT11, PFDN5, FMR1, DCD, SPG11, ZNG1F, HNRNPH1, CTPS1, SLC25A12, NCDN, FLNA, XPO1, VIM, RAB3GAP1, SMC1A, TNRC6C, PLOD1, PML, PGRMC1, MTHFD1, DDB1, SEC24C, TIMM23, PTOV1, PLK1, PRKDC, RPL30, MSH6, CDKN2A, RCN2, XPO5, APMAP, APEH, CKB, TTC7B, PASK, HNRNPM, KRT6B, ADAR, TRMT2A, PFDN4, DDX3X, RPL38, TUFM, SAMD11, CDC20, SFXN4, RTCB, PRR14L, SSR4, RANBP2, SCO2, RPL13, FAR1, SEC23B, PPP2R2A, TNRC6B, ZBTB5, HAUS5, EIF3C, MYBBP1A, COQ8A, MAP7D3, PSMA6, TRMT10C, NFATC3, DNAJC10, ITPKC, TUBGCP2, PRDX4, DDX6, RANBP9, RPS16, PHB1, CSE1L, HSPA4, ATXN10, ATP5PB, MRPL20, SRM, WAPL, ZNF318, EXOC2, HEATR1, CAPZB, KIF7, SMARCE1, KIF5B, RPS17, IRS4, HEATR6, RBM39, DLD, AGO2, HSPA6, TNIP1, PSMA7, RPL7A, GRWD1, SCAMP3, SLC25A5, FBXL12, PCSK6, AURKB, SLC25A6, TXLNG, HNRNPF, WDCP, NHLRC2, IQSEC1, LRRC1, FASTKD5, ALDH18A1, PIK3R3, IQGAP1, PFDN2, RER1, MEIOC, TUBB1, ARID1A, PFDN6, ZNF45, ATP5MF, IGF2BP1, EFTUD2, KIF23, PTPN3, COPB2, FANCI, ACSL4, LDHB, XRN1, MCM3, TIMM13, IARS2, GAPVD1, MCCC2, OSBPL6, ATP5F1B, TUBB2B, PSMB2, AKAP8L, PDHA1, LENG8, RPS26, PSMB6, HSPA4L, TSG101, MRM3, MRPS21, AAMP, RPL18, TRIM27, PCNA, RPL8, CDKAL1, PUM1, ACAT2, DNAJA3, HM13, HSPA1L, UBB, POLR2C, PSMC2, HNRNPL, RPL4, KRT2, HNRNPD, HNRNPA1, HUWE1, RPN2, PPP6R3, TUBA1C, TCP1, HNRNPUL1, ANKRD52, NUP188, VBP1, MRPL44, SPAG9, SDHB, EIF3H, MRPL28, RPL23, PPP1CC, UBA1, PHKA1, CCDC47, AIP, EEF1B2, PFKP, RFC2, PCBD1, SYNCRIP, DYNLRB1, GPATCH3, TASOR, WDR11, CNP, PPP2CB, URGCP, CBX2, USP15, SLC25A11, SLIRP, PJA2, CLTC, NUP107, RRM2, MAGED2, LGALS3BP, ECD, YWHAE, HNRNPH3, LARP4B, EIF3G, AFG2B, CPT1A, FDFT1, COPB1, DDX17, LSM14A, LCP1, CHUK, TRIP13, RRBP1, RPL13A, DNAJB11, YWHAQ, PIAS1, DNAJB6, TUBA4B, DSTN, RPS6, MGAT2, IMMT, ENPP1, ARMC10, AP2B1, SAMD4B, NUP155, RPS8, RPL29, TTN, SNRNP70, RPS24, FUS, TBC1D15, P4HB, POLR2B, RRP1B, NOL9, GTF3C1, VPS13A, TUBB2A, N4BP2, HNRNPUL2, MSI2, YTHDF2, HSPA9, SEC31A, SLC16A1, UQCRC2, POLR2I, SNX2, EPB41L5, FAF2, DYNLT1, SQSTM1, PRDX1, CCT7, MYL6B, SLC25A18, MDN1, EEF1A1, KPNA1, KDM5C, AASS, MRPL37, PLEKHA5, GART, NUCLEOLIN, PRDX2, CPSF1, ALDH3A2, FASN, CCT8, ID4, PSMC4, YTHDC2, HSPA1B, UBAP2L, TELO2, AGO1, SMARCA5, INVS, SAMHD1, ARF4, HSPH1, YME1L1, CTSB, SLC25A1, CDC42EP1, UBE3C, POLD2, MYO5A, DNAJB12, RFC4, SSR1, SKIC3, MKI67, RPS18, NSUN2, GNB1, KIF18B, MTCL2, TARDBP, SRPRB, DSP, SLC25A21, CIAO2B, STUB1, RIF1, CAND2, RPS27, PNPLA6, DHX15, TMEM165, EPB41L3, PSMD12, PRMT5, SEC23A, NUDC, PABPC1, NFS1, NAP1L1, PSMC1, GFPT1, GLA, PTDSS1, ME2, TRADD, HSP90AA1, LBR, RPN1, SLC25A13, RTRAF, DNAJA2, PRSS3, RACK1, CAND1, HJURP, XRN2, SSX2IP, RADX, CCT3, PSMA2, HSPA5, CPVL, TUBB4B, TIMM50, FARSA, SLC38A10, GNL3L, TTC31, PRKAG1, DHX9, RNGTT, LEMD3, HSPA2, GALK1, HADHA, RPL21, G3BP1, P4HA1, KHSRP, GCN1, NFKB1, SSBP1, CCT5, NCAPH2, SEC16A, NEU1, ACP1, RPL14, RO60, EXD2, FLII, HLA-C, EIF3D, TOX4, GTF3C5, CDC45, KRT10, GNA12, CALM3, XPOT, CKAP4, TRAP1, POLDIP2, SEH1L, SENP1, AGK, NCAPG, TUBA1A, TUBB6, MATR3, CAPRIN1, LAS1L, PFDN1, SELENOO, TCEAL4, DDX5, SLC1A3, PTPMT1, AGPAT1, HACD3, NCAPG2, EIF3M, SEC22B, SCFD1, NOP58, QSOX2, PKM, IPO9, TAF15, TFG, TIAL1, ZMYM4, RPS23, CHCHD4, EEF2, EPPK1, MYO1B, EEF1G, IARS1, FIP1L1, ELP1, TAP2, PCBP2, YBX1, MEA1, ALDH1B1, RPLP0, DSC3, TUT4, ATP2A2, KIAA1217, HNRNPU, SON, RHBDD2, ABCB6, TECR, RPS2, RPS27L, PSMD13, ERP44, SDHA, DCAF7, ZFR, HNRNPK, ZNF254, TSR2, MYCBP2, VPS16, XRCC5, COXFA4, USP9X, ESPL1, RPS13, RIC8A, GTF3C3, KEAP1, FTSJ3, SLC25A3, DHRS7B, TIMM17B, MYO6, SORT1, PSMB4, LARS1, CDC25C, TIA1, GNAI3, KRT72, RBM14, ATP5F1A, ABR, DDX20, SENP3, YWHAH, STK4, HDAC2, RPS14, RPS21, AHCY, NUP133, RPS10, EIF3B, DDX1, TARS2, RPLP2, POLD1, NCAPD2, IPO8, DYNC1H1, RPS4X, RPL27A, VDAC2, ATP4A, NOP56, RPLP1, VCP, PCMT1, PKN3, UBR5, RPSA, DNAJA1, TMPO, NTPCR, PPP2R1A, ATP5MK, TRIM28, WDR62, PRPF8, CUL4A, RAG1, NCSTN, KDM1A, NUB1, EIF3L

Column: pr501005v_si_003.xlsx-HERC2_Fragment_1_Exp1_protein-Unnamed_1
Caption: pr501005v_si_003.xlsx
Genes (474): TNRC6B, DDB1, TRIP13, RPLP0, RPL38, HSPA1L, PZP, TUBB, MKI67, VARS1, RPS2, SLC25A6, CDCA2, HSPA2, COXFA4, TIMM23, RPS23, PLOD1, PTDSS1, RPL15, CALM1, PFKP, KLC1, EIF3C, KRT9, NUP85, GALK1, CCT3, PIBF1, PRKDC, AP2B1, PSMB6, RPS27, MUS81, PSMD13, TUBGCP3, ARHGEF5, GTF3C5, SSR4, TFG, SLC25A5, CKAP4, GLUD1, COMMD8, AGO2, RPL22, COMMD3, PRRC2B, PPP2CB, CAMK2B, RANGAP1, ATP5F1A, IRS4, PSMB2, PKM, RPS8, PSMC5, HAT1, LSM12, GCDH, PSMA3, MTHFD2, TCP1, PGAM5, RPLP1, PPT1, U2AF2, GFPT1, KMT2B, AGAP3, RPH3A, NT5DC2, PCMT1, LGALS3BP, MTCL2, ADAR, KRT13, DNAJC7, TUBB2B, DNAJC9, TYSND1, RUVBL2, RBBP7, RPL10A, TRAP1, TIMM21, ELAVL1, SFXN4, HSPA5, HNRNPK, YPEL5, ALDH18A1, SLITRK2, MCM3AP, ZDHHC17, MAP7D1, ATP2C1, RPL3, RPL7A, MSH6, P4HB, GRB7, YME1L1, IPO4, PSMA4, MYO6, BAG4, PNPLA6, RPL19, H1-4, RPL37A, MEIOC, RPSA, HEATR1, TECR, TRMT2A, RPL10, XRN1, ACLY, CCDC186, HNRNPUL1, EEF1B2, DDX1, DYNC2I1, FLNA, SORT1, RPL27A, SLC25A13, H4C1, ALDH3A2, RNGTT, ATP5PO, ERAL1, CEP97, KLC4, CLTC, KRT5, FARSA, ARNT, COMMD4, ATG2B, DNAJB6, COMMD2, AKAP8L, FDFT1, AHCY, DDX54, PPP2R2A, RPS13, RO60, GTF3C3, RPL13, NDUFS2, SDHB, ACOT8, HNRNPU, MAP7D3, EPPK1, SKA3, RPS18, PARK7, SUPT5H, PSMA6, RACK1, SSX2IP, TRIR, PSMC4, POTEF, RAB34, MCM3, GCN1, GART, ASCC3, PGRMC1, PDIA6, DNAJB11, HNRNPH3, ARID1A, DAZAP1, RPS11, AIFM1, FGD2, KHSRP, IQGAP1, DSTN, PSMA7, EMD, C1orf35, FUS, PRMT2IP, RNH1, ATAD3C, CBX3, ACP1, STX17, AUP1, YBX1, HSPA1A, CAND1, AAAS, HSPA8, EEF1G, GTF3C1, EIF3D, SKP1, MCCC2, TRIM65, DYNC1H1, C1QBP, TXN, RPS17, ATP2A2, SLC25A3, SEC24C, IGF2R, PDXK, MAGED2, FAR1, CDK4, UBE3C, PIGG, RPS15A, COPG2, HERC1, RECQL4, CRKL, TNRC6A, RPL14, GRB2, NUP153, SEC23A, DHX32, CHD1, TIMM50, TAF15, ATP5F1C, RPL7, KIF5B, PSMA1, DCAF6, HNRNPH1, MOGS, PRAF2, TUBA1C, GRB10, HDAC1, ATXN10, EEF1A1, RPL23, POLRMT, CDKN2A, HNRNPF, PPP6R3, USP9X, RPS16, NUP210, DDX5, TNRC6C, RPS10, FASN, HSPA9, SLC25A12, KIF20A, DNAJA1, SRPRB, SLC25A11, HSP90AB1, DPM1, POLR2B, SKI, KRT1, SQSTM1, HNRNPM, DOP1A, RBM39, CCT4, IKBKG, FHAD1, RPS14, PSMD3, DDX17, CSDE1, TTN, RPS26, HNRNPA2B1, USP48, ILKAP, KRT8, HSPD1, CNP, KIF7, NPM1, TBK1, TRIM28, SAMM50, NUP155, COQ8A, SHROOM3, COPB1, DDX6, EME1, PSMD7, DHRS7B, GNAI3, MORF4L1, ACSL3, SLC25A1, RHOT1, SEC23IP, TARBP1, PHGDH, YTHDC2, ATP5MF, NUCLEOLIN, TMEM165, CCDC22, PSMD2, RPLP2, TK1, MLLT11, DARS1, HSPA6, AKAP8, ACTR1A, GNL3L, RPS3A, TSLIG3A, CORO1C, RPS20, IMMT, LDHB, NCDN, EIF2S3, HPS3, SHROOM1, HACD3, DLD, DDX3X, NEURL4, PSMD11, RPL27, TUBA4B, RPS25, RPS24, ATP5MK, PSMC3, TRAM1, PSMD12, UBE2O, MAD2L1, TMPO, MRPL44, KRT2, PCBP2, SLC16A1, PSMC2, EXD2, UBB, KLHL13, ZNG1B, DNAJA3, TUBA1A, PRMT1, RPL17, SDHA, AGO3, NUP107, DNMT1, SNRPB, TUFM, STK25, AHSA1, RPS28, RPL21, HERC2, HK1, PCBP1, RANBP2, RPS3, PABPC1, YTHDF2, DNAJB12, YIF1B, AURKB, KRT10, KPNB1, ZBTB5, EEF2, HSP90AA1, ATP5F1B, PSMC1, ABCD3, ZNF655, UBR5, NUMB, PSMB5, POM121, RPS27L, GRIPAP1, PRMT5, CTPS1, NAP1L1, NCAPH, TUBB2A, DSP, CHCHD4, XPO1, DDX39A, CANX, STRAP, STAT1, RAN, ANAPC7, HTR2A, CCDC14, VDAC2, PSMA5, PSMD1, TUBB4B, H2AC4, GTF3C4, QPCT, ABCF2, RDH14, MAP1B, PSMB3, HLA-C, HPS5, MCM7, HPS6, MLF2, RBM14, TARS2, MSMO1, GTF3C2, RCN2, CAD, RPS4X, POLD3, NFKB1, FANCD2, DYRK1A, DNM1, TUBB6, MTHFD1, CCT6A, ZNF106, TRIM40, PKN3, FKBP8, BAG2, EWSR1, SEC16A, PRPS2, DNAJB14, RPL4, PFDN2, COMMD6, MID1IP1, CLU, ATP1A1, TIMM17B, EPHA7, SFXN2, PHB2, RARS1, RPS9, RTCB, TMCO1, PRDX1, LAS1L, PTBP1, SKIC3, DNAJA2

Column: pr501005v_si_003.xlsx-HERC2_Fragment_1_Exp1_peptide-Unnamed_11
Caption: pr501005v_si_003.xlsx
Genes (495): CDK4, HSPA8, TRIM28, RPS20, CLTC, TSLIG3B, RPLP1, USP9X, DYNC1H1, RPS26, PSMA4, AAAS, HNRNPA2B1, KRT8, IGF2R, RANBP2, GLUD1, PPP2CB, PHGDH, TARBP1, FGD2, PSMA5, STX17, PIGG, KRT14, ABCD3, ELAVL1, RPL13, TAF15, DNAJC9, GRIPAP1, RPL14, TIMM17B, U2AF2, YPEL5, PGAM5, AGO2, EIF2S3, TNRC6B, P4HB, PSMC4, PSMB2, DDX17, POLD3, HSPA1A, DNAJB6, TUBB3, HLA-B, HLA-A, H1-4, DDX54, COXFA4, PDXK, PGRMC1, PKN3, AKAP8L, GTF3C3, YTHDC2, C1orf35, CBX3, MLLT11, ANAPC7, RARS1, SLC25A11, TFG, ACSL3, CCT4, CCDC186, TRIR, RNH1, MSH6, SLC25A1, POLRMT, STK25, RPS25, RPL7A, CORO1C, HSPA2, RPL10A, FLNA, ATP2A1, TRMT2A, UBE3C, RPS11, PSMA7, GFPT1, FDFT1, ATG2B, MORF4L1, HTR2A, KRT9, RPL23, EPHA7, VDAC2, ALDH18A1, ATP5MK, PKM, DDX39A, TRIM65, HSP90AA1, UBB, HSPA5, EXD2, DNAJA2, ATP5F1B, YBX1, KIF7, ATP2A2, CAMK2B, KPNB1, MYO6, KLC4, FUS, SDHA, PSMA3, MRPL44, PSMB3, POM121, KLHL13, PARK7, PPP6R3, SKP1, PSMD1, SEC23IP, H4C1, PFKP, MLF2, SEC16A, DARS1, YBX3, DNAJB11, RPL19, EEF1A1, PSMD2, PSMC3, RPSA, PRPS2, MTHFD1, GTF3C5, RDH14, ZDHHC17, TUBB6, PSMC1, ATAD3C, AIFM1, CTPS1, UBR5, COMMD2, AGO3, RPS27, NUP210, IPO4, PTDSS1, SLC25A4, MUS81, SRPRB, MEIOC, PSMD7, CNP, ATP5PO, MCM3, RPS4X, DDX5, TUBA1C, PSMD12, BAG4, AP2B1, GNAI3, TARS2, PIBF1, RNGTT, PCBP3, PSMB6, MAP7D3, ERAL1, RPS8, SDHB, FHAD1, EMD, FKBP8, AGAP3, EPPK1, DNAJB12, DNM1, DDX6, SQSTM1, COMMD6, ATP5F1C, ZNG1F, SHROOM1, PRAF2, PSMC2, KRT10, PHB2, NT5DC2, NEURL4, RPS18, RPS17, EIF3C, HK1, TK1, YTHDF2, MCM7, RECQL4, PCBP1, SKIC3, KRT6B, KLC1, VARS1, FARSA, CKAP4, SLITRK2, RPL15, STAT1, HEATR1, HNRNPU, SORT1, RPL3, RPLP0, SKA3, KIF5B, FAR1, RCN2, DDB1, TUBA4B, QPCT, HPS3, RPLP2, CDCA2, GTF3C1, MSMO1, TBK1, KRT1, PPP2R2A, CAD, TRIP13, RPS23, YIF1B, TUBA1B, RPL4, DNAJA1, GNL3L, GCN1, PCBP2, HNRNPH3, TUFM, ACP1, IRS4, RPS16, PSMC5, PSMD11, RPS3A, TMCO1, DHX32, LGALS3BP, DHRS7B, ACLY, SSX2IP, RPS10, USP9Y, TYSND1, ABCF2, GTF3C4, RPS27L, FANCD2, RPS13, RO60, RGPD3, TUBB, COMMD8, ARID1A, DDX1, RPL27, NAP1L1, DYNC2I1, MAP7D1, SLC25A6, C1QBP, HERC2, HSP90AB1, KIF5C, KRT2, CCT3, CCT6A, SFXN4, PZP, RBBP4, POTEF, PRRC2B, HNRNPH1, RPL37A, PRDX2, RPL27A, RPS9, DOP1A, GRB10, PRDX1, DCAF6, CSDE1, TUBB4B, DNAJA3, MAGED2, RAB34, PRMT2IP, EME1, NUP153, HSPA6, NCDN, COPG2, KIF20A, PCNA, TSLIG3A, GTF3C2, MAP1B, NUCLEOLIN, PSMD3, SLC25A12, RBM14, KHSRP, CAND1, HNRNPUL1, HACD3, DSP, EEF2, COPB1, RPL17, PNPLA6, EWSR1, ZNG1B, NUMB, SFXN2, SHROOM3, MTHFD2, COMMD4, CHD1, HSPA9, PSMB5, HERC1, TIMM21, GCDH, HNRNPM, NUP85, TTN, RPL21, GALK1, NFKB1, LSM12, HDAC1, EIF3D, DAZAP1, TMPO, RPS4Y1, NUP107, PFDN2, TUBB2B, IQGAP1, PSMA6, GRB2, AKAP8, TECR, NCAPH, PCMT1, SKI, TUBA3C, RPL22, SEC23A, CLU, RPS3, MID1IP1, SSR4, AHCY, ATP2C1, DYRK1A, DNAJB14, ARHGEF35, MCM3AP, RANGAP1, RPL38, PSMD13, GART, HSPD1, TIMM50, MAD2L1, COMMD3, TRAM1, RPS28, TNRC6C, H2AC4, FASN, ZNF655, XRN1, MTCL2, NPM1, NUP155, RTCB, DLD, ILKAP, TCP1, KMT2B, RPL7, AURKB, TUBB2A, PDIA6, RBM39, POLR2B, SLC16A1, BAG2, LDHB, RPS2, HPS6, YME1L1, SUPT5H, IMMT, PRMT1, ALDH3A2, HSPA1L, ASCC3, ZBTB5, TUBGCP3, ATP5MF, EEF1B2, ATP5F1A, CCDC22, RPH3A, XPO1, PABPC1, CDKN2A, ATXN10, DSTN, RAN, LAS1L, SAMM50, SLC25A3, RPS24, PTBP1, PSMA1, CCDC14, MKI67, DNAJC7, SNRPB, TXN, CALM1, MCCC2, TNRC6A, RPL10, STRAP, RPS15A, GRB7, ACOT8, ARNT, HPS5, TRAP1, RHOT1, KRT5, TMEM165, DNMT1, SLC25A13, TRIM40, ADAR, ARHGEF5, AHSA1, RBBP7, COQ8A, RUVBL2, PFKL, HAT1, ZNF106, RPS14, AUP1, ATP1A1, HNRNPF, TUBAL3, HNRNPK, UBE2O, TIMM23, IKBKG, PPT1, PRKDC, ACTR1A, DPM1, FLNB, CHCHD4, CEP97, MOGS, EEF1G, NDUFS2, CANX, CRKL, PRMT5, PLOD1, RACK1, SLC25A5, SEC24C, DDX3X, USP48

Column: pr501005v_si_003.xlsx-HERC2_Fragment_1_Exp2_protein-Unnamed_1
Caption: pr501005v_si_003.xlsx
Genes (456): SLC25A11, DNM1, PRDX1, NUB1, CCT5, PSMC5, KRT9, CLTC, ATAD3A, PCMT1, DHX15, MYO6, RARS1, HSP90AA1, RPL24, GTF3C4, RPL10, HNRNPU, ATP1A1, TUBB4B, DNAJA3, PRKDC, RNH1, ERCC4, AIFM1, RPL15, KIF22, SLC25A13, SMG6, C1QBP, TIMM23, SLX4, NFKB1, KIF5B, CCAR2, DHX9, RBM14, RANGAP1, HSP90AB1, DDX20, SEC16A, IQGAP3, UNC45A, DNAH6, ARL1, ZDHHC17, UBE2O, GGT7, NME3, ALDH3A2, PLD6, KLHL15, EME1, RPL23A, MYL6B, MYO1B, ELAVL1, HNRNPH3, RPS25, TMEM33, QPCTL, RACK1, HLA-C, DPM1, MAP1B, MDN1, ZNF318, RBBP7, SKIC3, KRT72, KMT2B, ATXN2L, PSMD14, HNRNPH1, GRIPAP1, KPNB1, RPS8, KHSRP, H1-4, CARM1, QPCT, RPL7A, HSPA1L, SMARCC1, PRDX4, PLOD3, RPS18, TRIP13, XPO1, H2AC4, RPS27L, ATP2A2, PCBP1, GNA12, SEC24C, KLC1, EEF1B2, PGRMC1, RTCB, DDB1, IPO4, USP7, RPS3A, BUB3, C1orf35, EXTL3, HSPD1, CDC25C, ZFYVE16, TBC1D15, TRIM21, TSLIG3A, HLA-B, SFXN4, TUBGCP2, HSPA9, PPP1R15A, PSMC3, SNRPB, RANBP2, CEP112, CCDC22, TRA2B, RPS2, MKI67, FUS, MAP7D1, TMPO, SPAG5, ATP5F1B, IRF7, STIL, ACLY, MLF2, TUBB6, SELENON, GIGYF1, CDKN2A, EEF2, MTHFD1, KPNA2, ACTBL2, CSDE1, MCM3, TAF15, PGM3, CROCC, YBX1, TTN, COMMD2, SLC1A3, EEF1A1, CCT3, SFXN2, ID4, NUP155, KIF2C, UBB, RPS11, TP73, SHROOM1, PSMD3, ATAD3B, DNAJA1, TRIM28, IRAK1, PSMB5, EXOC4, HPS5, PI4KA, ACTB, DIPK1B, SKIL, DDX3X, DDX17, DYNC1H1, RPL27A, ZBTB5, HPS6, PHB2, SKI, DEPDC7, TUBB, RPL19, CA3, GFPT1, DNAJC9, PEG10, RPL14, SRSF6, RPS10, SLC27A2, SCAMP3, EEF1G, CAPRIN1, LBR, PCNA, SMARCC2, CLU, UBE2G2, GRB2, IARS1, SUGP2, TNRC6C, UBR5, SLC12A7, CKAP4, TMEM165, GTF3C6, HSPA8, ARID1A, HERC1, BAG2, SLC25A5, TIMM21, KANSL3, CNNM3, SENP1, HNRNPA3, WDR81, KRT1, FKBP8, RAB34, DYNC1I2, TECR, TUBA1C, ACP1, DDX21, ARMCX5, CCDC186, RPL18, HNRNPC, HLA-A, EWSR1, HDAC1, RPLP1, ATP5PF, COPB2, RPS15A, SARS2, ACTC1, WDCP, TRAP1, COPA, MRPL4, MTCL2, CANX, SEC24B, FDFT1, ESYT2, TARBP1, SMARCA4, TARDBP, SSR4, TUBB1, ACTL6A, GNAI3, SKP1, CEP104, PSMB2, HNRNPM, TUBA1A, CALM1, RPS5, NEURL4, STK26, WDPCP, RPL11, CDC37, RTRAF, MCM7, IPO5, SERBP1, HACD3, RPS3, HNRNPK, PTPMT1, MSH6, DAZAP1, SLC25A6, COMMD8, LSM12, SLC25A3, VARS1, DDX41, EPHA7, YME1L1, RPL38, RPS9, SRPRB, HSPA1A, GCN1, LRPPRC, RPLP0, AP3S1, KRT10, RCN2, RPL3, OGT, CACYBP, TNRC6B, PSMC1, MYH9, AGO2, TIMM50, FANCI, ARHGEF5, HNRNPD, DNAJC7, FAM161A, RPL13, STRAP, SQSTM1, PDHB, TNRC6A, DLD, RPL10A, POM121C, HNRNPF, MCM3AP, ATP5F1A, TBK1, ZNG1B, FLNA, RCC2, HERC2, RPS17, AURKB, ILKAP, TXN, CORO1C, CAPZB, NCDN, TUBA4B, ZBTB21, GTF3C2, RPS23, RPL21, CDK4, SLC16A1, KIF20A, NPM1, COMMD1, ILF3, RPL22, CAND1, DSP, MUS81, RPL17, AGAP3, MAP7D3, PABPC1, TUFM, YTHDC2, ARHGAP21, GTF3C3, RBM39, LAS1L, LCK, CCP110, POLR2B, ZNF207, SORT1, PAICS, MAGED2, KRT16, RPS20, LMNB1, CUL3, AGK, POLRMT, USP9X, AKAP8, MAD2L1, HNRNPA1, HAT1, BAG4, UGGT1, KANK3, NUCLEOLIN, CAD, DMBT1, CRKL, ERO1A, RPL5, FXR1, ALDH16A1, ATP5MF, COPG1, LRRCC1, SLC25A1, TUBB2A, UPF1, COMMD3, LGALS3BP, CKAP5, RPL4, GTF3C1, PSMD12, AKAP8L, ANKRD17, PSMD10, TLR9, TFG, MORF4L2, RPL7, RPL23, PSMC6, DARS1, SESTD1, PSMC2, YLPM1, GTF3C5, HSPA5, RPS14, HNRNPA2B1, TCP1, CCT8, COMMD6, PFKM, CTPS1, GMPPA, STAT1, PSMD2, EMD, PCBP2, WNK1, HNRNPUL1, PSMA4, DDX5, HPRT1, ABCD3, SFXN3, CLN6, CTTN, HPS3, RANBP9, ERP44, ESPL1, FASN, BARD1, AGL, KRT2, ACSL3, RPS16, DDX1, NSUN2, CEP170, DNAJB6, MRPL44, FAR1, RPS4X, CCDC180, IRS4, RPLP2, NONO

Column: pr501005v_si_003.xlsx-HERC2_Fragment_1_Exp2_peptide-Unnamed_11
Caption: pr501005v_si_003.xlsx
Genes (479): ARID1A, ATAD3B, GTF3C5, COPG1, KIF20A, CARM1, YBX1, STIL, KMT2B, SORT1, RACK1, HSPA9, HNRNPD, GMPPA, YLPM1, GTF3C6, KHSRP, CCT8, MYO1B, WNK1, MTHFD1, AIFM1, MAP1B, SKI, NUP155, CUL3, ATXN2L, GTF3C3, BAG2, NONO, UBB, TUFM, HNRNPH1, ZBTB5, RPS27L, RPS3A, AKAP8L, PFKM, PLOD3, EWSR1, ATP5MF, KPNB1, KRT72, TNRC6A, HNRNPA2B1, CA3, RPL10A, SMARCC2, CAD, GFPT1, TIMM23, SARS2, COMMD8, HLA-C, GTF3C4, AKAP8, DNAJA3, LGALS3BP, RPLP2, IRAK1, VARS1, HERC1, ATP1A1, ARMCX5, UBE2O, TUBAL3, YME1L1, CCT3, WDR81, CDKN2A, PRKDC, RPL11, DAZAP1, LRRCC1, TLR9, ATP5F1B, CDC37, SLC27A2, RPL7A, DDX5, LRPPRC, SMARCA4, RTCB, ACLY, CCDC22, RPS9, TUBA1C, PLD6, RGPD3, PABPC1, TUBB1, UBR5, AGAP3, PI4KA, PSMD14, DHX15, PSMD2, FAM161A, TUBB4B, MLF2, ATP5F1A, DNAJB6, RAB34, UNC45A, DPM1, ESYT2, ZNF207, SPAG5, FXR1, FUS, CLU, TNRC6B, SEC24B, RPS4X, TUBB6, RPS23, CDC25C, CEP170, DDX1, CORO1C, KRT6B, SCAMP3, C1orf35, CLTC, NFKB1, SELENON, TUBGCP2, MCM3, HNRNPF, SRSF6, SRPRB, TARBP1, ATP2A2, KRT16, USP9Y, SKIC3, PSMC3, CLTCL1, RPL18, TTN, KLHL15, CTPS1, RPS11, HDAC1, PEG10, HPRT1, RPL3, SLX4, RBM14, RBM39, ARHGAP21, CACYBP, SSR4, NEURL4, PCBP1, CCDC180, CCDC186, DARS1, CALM1, GNAI3, SLC25A12, RPL38, ZDHHC17, ANKRD17, NCDN, TIMM21, ERCC4, CNNM3, RPL23A, MCM7, ARL1, SLC1A3, RPS8, PSMD10, CLN6, DDX17, HSP90AA1, RPS5, UBE2G2, TSLIG3A, TMEM33, HNRNPC, HSPA8, LAS1L, GGT7, SFXN3, HSPA5, AGL, SQSTM1, ZBTB21, POLRMT, HSPD1, RPL17, SESTD1, SLC25A1, ZNG1F, XPO1, PCBP3, SHROOM1, PCMT1, RPLP1, TARDBP, AGK, PSMC1, LSM12, TNRC6C, CSDE1, USP7, HACD3, SLC25A3, BAG4, PPP1R15A, RPL15, MORF4L2, PGM3, LBR, ESPL1, TUBB3, TRA2B, CEP104, MYL6B, SEC24C, STRAP, DNAJC7, SENP1, RPL22, PSMB2, KANSL3, ATAD3C, AGO2, TUBA1B, PHB2, IPO5, NUB1, EXOC4, POTEF, GCN1, DDX20, HSP90AB1, RPS18, RPL14, COMMD2, TAF15, H1-4, DMBT1, KRT10, PSMC6, GIGYF1, ACTB, PCNA, RTRAF, NPM1, HNRNPK, TFG, CCAR2, RPL21, KRT9, PRDX4, SKP1, GTF3C1, HPS3, HPS5, NSUN2, HPS6, DNAJA1, COPB2, EME1, CDK4, SUGP2, SERBP1, KLC1, RPL4, ZNF318, TBK1, COMMD6, HNRNPM, AURKB, ZFYVE16, POLR2B, USP9X, KRT1, ELAVL1, RARS1, RPS20, QPCT, CRKL, ALDH3A2, CAND1, MTCL2, SFXN2, DDX21, TUBA4B, COPA, TBC1D15, SLC25A13, YBX3, MSH6, CKAP4, ILF3, GRIPAP1, IRF7, ERO1A, DDX3X, SLC16A1, CCP110, ACTA2, RPL7, PSMA4, WDCP, MDN1, WDPCP, TECR, IPO4, RPL24, CEP112, ACTBL2, MAP7D3, RPL19, ACTL6A, RPL13, CKAP5, KPNA2, SFXN4, CROCC, HNRNPU, DDB1, POM121C, PSMC2, ACP1, CAPZB, RPL27A, PGRMC1, IARS1, RPS25, RPS17, BARD1, SKIL, FAR1, UPF1, EXTL3, EMD, TRIM21, STK26, ACSL4, RPS16, BUB3, AGO3, RPS10, MRPL4, LMNB1, DEPDC7, STAT1, ATP5PF, HNRNPH3, FASN, TUBB, KANK3, UGGT1, TUBA3C, TUBB2A, RCN2, CTTN, CANX, DLD, IRS4, ALDH16A1, DNAJC9, FKBP8, PRDX1, HNRNPA3, SLC12A7, KIF5B, TIMM50, GTF3C2, LCK, FLNA, PSMB5, CCT5, COMMD3, HERC2, YTHDC2, OGT, MAGED2, SLC25A4, DSP, SEC16A, MUS81, HLA-B, PAICS, EEF2, TMEM165, RPLP0, RPL10, ARHGEF5, TRAP1, PRDX2, DNM1, ZNG1B, TP73, TCP1, RPS2, HNRNPUL1, PSMC5, RPS14, SMARCC1, NME3, ABCD3, GLUD1, EEF1A1, MAP7D1, DNAH6, FANCI, CAPRIN1, HNRNPCL1, HSPA1A, HSPA1L, SLC25A11, DYNC1I2, DYNC1H1, GNA12, SMG6, DIPK1B, HAT1, HNRNPA1, NUCLEOLIN, KIF22, PSMD12, KIF5C, RPS15A, C1QBP, MYO6, PDHB, ILKAP, EEF1B2, ERP44, SNRPB, MCM3AP, KIF2C, RPL23, DDX41, RPL5, HNRNPDL, RCC2, KRT14, SLC25A6, TRIP13, RPS27, ACSL3, MYH9, DHX9, TMPO, FDFT1, RPS3, GRB2, KRT2, RBBP7, RBBP4, EPHA7, SLC25A5, TRIM28, EEF1G, H2AC4, QPCTL, PTPMT1, IQGAP3, RNH1, MAD2L1, RANBP9, PSMD3, COMMD1, HLA-A, RANGAP1, RANBP2, ID4, PCBP2, TXN, MRPL44, AP3S1, MKI67

Column: pr501005v_si_003.xlsx-HERC2_Fragment_1_Exp3_protein-Unnamed_1
Caption: pr501005v_si_003.xlsx
Genes (709): NAP1L4, GPX1, LGALS7, VDAC1, QPCTL, DSC3, CEP97, HOOK3, RPS28, POLR2H, S100A8, HLA-A, SF3B3, NUDC, CANX, PCMT1, IPO5, DHX15, CLN6, CKAP4, RUVBL2, TXN, ILF2, SRPRB, TIMM23, MCM5, SSR4, IARS2, CCT8, PNO1, NUP205, TNRC6B, SMC4, FASN, HEATR1, RPL19, CNOT1, U2SURP, HNRNPR, HNRNPA1, SDHA, STX17, YBX1, MCCC2, WWOX, PSMD6, SEC16A, PPP2R1A, SF3B2, IPO8, CISD1, PTPN9, NDUFAF4, CORO1C, HNRNPA3, RPL12, ATP2B1, TOMM22, DDX17, MAP7D1, MTHFD2, S100A9, CALCA, DNAJC16, ESYT2, RPS10, RAF1, RCN2, LRRC41, YAE1, PSMC5, RBM39, SLC25A5, TRIP13, SDF4, EPRS1, HSD17B12, NONO, KARS1, MAD2L1, PGAM5, NDUFS1, PRDX1, HSPH1, CBX3, CLU, TUBA1C, SV2A, FAHD2A, PRPF8, HNRNPU, RPS7, CUL7, PIP4P1, CALM1, DERL2, POLR2B, TIMM50, PGRMC1, STAU1, SMC2, PABPC5, SLC1A3, IRAK1, P4HB, GRIPAP1, ATP5F1A, SLC25A10, CRKL, RPS25, NAP1L1, PLRG1, PRKAR1A, PCIF1, ATP6V1H, RPL3, TSLIG3A, IRS4, QSOX2, EFTUD2, PTGR3, HNRNPH1, PSMD11, CLTC, SF3B1, PSMA5, ATP5MK, MICOS13, RAB11A, SEC22B, NDUFA5, EIF3I, FDFT1, CAPZB, PNPT1, DYNC1LI1, YME1L1, FLNA, MRPS21, TUBB2A, TRIM21, NCOA1, PSMC1, FLG2, HUWE1, PSMB4, MAGED2, RGPD3, EEF1A1, HNRNPK, PRSS1, COPB1, COX5A, RPL13A, ITM2C, STK26, SFPQ, DYNC1H1, ECH1, ATXN10, RPL7A, NF1, RPS26, HNRNPM, VIM, COMMD1, NUBPL, GRWD1, HNRNPAB, DNAJB12, ARPC1A, SLC25A11, GUSB, SIMC1, SNRPD3, PFDN2, GTF3C1, CCT3, DHX9, CCDC47, PFKP, LRPPRC, ABCD3, PSMA1, TTN, IARS1, PSMC4, PPP2R2A, AP2B1, SLC25A1, TUBB6, HSPA2, RPL4, MSH6, PLOD1, RAB2A, VDAC3, ACTB, COMMD2, YTHDC2, PSMC2, RPL24, TRIM28, TUBAL3, KRT6A, ELMO2, RPL23, SAMHD1, GIGYF2, MYBBP1A, SMC1A, NCLN, SLC2A1, TUT4, CNN3, GFM2, HK1, STUB1, TMPO, HSPA5, LACTB, ALDH16A1, LARS1, UBE2O, SFXN4, PABPC4, LDHB, HNRNPF, C17orf75, CRYGC, CCT5, TMEM165, EME1, USP16, DAZAP1, RPS8, CPT1A, MUS81, PCNA, HADHB, ARL1, XPO1, PELP1, ELAVL1, RTCB, SMARCD1, TARS1, CCT4, HERC2, DNAJA3, DDX39A, HSPA8, EIF3E, DDX21, RPL32, H1-4, RBM8A, PHGDH, FBL, ETFA, RAN, DDB1, HERC1, HNRNPH3, RPL37A, TMX3, CIAO2B, C1QBP, RAB7A, CAND1, COMMD4, TNRC6C, CCT6A, MAP9, ATP1A1, HACD3, RPS9, TNRC6A, NUP133, LAMC1, TRMT10C, NEU1, RPL18, PSMA4, TIMM17B, BSG, CACYBP, RBFOX2, KRT19, COMMD3, XPO5, RPL9, MTHFD1, RPS5, DNAJB6, TAP2, AKAP8, UBE3C, PSMD12, ANKRD13A, RPS27L, GLB1L2, NUP155, CTNND1, RPS21, FAR1, MCM3AP, GAK, RAB18, GRB10, PSMD7, GRB7, FKBP8, YWHAZ, HSPD1, PSMA7, STRAP, HSP90AB1, CDIPT, DNAJC7, DDX20, CSDE1, HSPA4, TIMM21, MOGS, POLD3, C4orf46, PPP4C, KIF11, PSMA3, CDC45, SLC25A18, PSMD2, DMXL1, EIF3C, UQCRQ, NCOA4, LAS1L, PSMD3, ZC3H3, TCOF1, MOV10, TUBA4B, SNRPF, SCAMP3, VDAC2, HSPA6, SLC27A2, P4HA1, TBL2, RHBDD2, PLOD3, COPA, HNRNPD, RPL36, PRKDC, RPL13, LANCL2, SDF2L1, VCP, RCN1, CAD, BAG4, RPL10, CHCHD3, TMEM33, HDAC2, LARP1, NUP188, RPL22, ARF3, SSR1, DNAJA2, ZNF430, ATAD3A, MMS19, KIRREL1, KIF20A, RPL15, RPL6, RPS3A, EEF1G, PCDHGA12, QPCT, RPS23, RRM2, MGST1, TUBB4B, TUBA1B, FBXO9, DNAJB2, PSMB5, HADHA, RPL31, SEC61A1, RAB14, ATP5MF, PABPC1, MRPL18, PSMD1, HLA-E, NME1, LMNB2, HNRNPUL1, DDX6, ATP5F1B, TYMS, HSD17B10, RNF31, NDUFS7, CUL3, RPS24, SNRNP200, HSDL2, CDK4, RPL14, PSMC6, RPL17, HIGD1A, WDR77, RARS1, SARS2, KRT1, CACNB4, DARS1, PREB, FAU, RRM1, COXFA4, RPS3, RPL18A, TIMM44, EIF3B, PPP1R15A, UBB, TCEAL4, CCP110, HSP90AA1, KRT10, NUCLEOLIN, GTF3C5, AP3M1, PARP1, HAX1, SLC18B1, EEF2, LMNB1, GBF1, SKP1, NDUFB11, AGO2, PPM1B, PPP6R1, HSPA1A, EIF3D, AIMP2, RPL35, RPS20, RARS2, MON2, NOP2, RPS2, EPHA7, GLUD1, RPL38, DNAJC11, ELP6, DNAJB11, WNK1, SLC25A21, HLA-B, RPS13, GPRASP2, ZNG1B, IMMT, COMMD8, PPP2CB, LIG3, SHPRH, TECR, RPL23A, DPM1, ZNF655, HLA-C, SNRPB, PAF1, RBM14, DYNC1I2, ARMC6, ACTL6A, KIF5B, PSMB3, AKAP8L, RPL29, PEX19, RPL7, SEC61B, CNNM3, INTS2, FARSA, RNMT, RANBP2, SUGT1, DSP, RPS4X, PIK3C2A, LANCL1, HDLBP, GNAI3, PSMB1, H1-10, WDR81, PSMA6, SLC1A5, PPIA, SLC16A1, TRMU, SDHB, CDKAL1, AHCY, KRT18, GPN1, SFXN3, SLC25A13, ILF3, SLC25A3, TJP1, CDC42SE2, GART, KHSRP, PRDX4, GNAI2, MRPL22, AGO1, WDR91, RUVBL1, FANCI, ABCB7, GNAS, LGALS3BP, VRK2, ARHGEF5, RPLP1, MORF4L2, PCBP3, SFXN2, SMG5, DNAJA1, CALU, KRT16, HAT1, RNGTT, NEMF, FUS, GCN1, GAPDH, CNP, GTF3C2, TUBB, PSMC3, YBX3, RPS18, CDC42EP1, UNC45A, UBAP2L, POLRMT, RPL10A, ARHGEF28, RRBP1, ESPL1, SYNRG, XPOT, PSMD13, ATP2A2, CCDC186, SUCLA2, RBBP7, RAB21, HSPA4L, TCP1, CDKN2A, RPL21, CDC25C, AUP1, PIGM, CNIH4, TRIP6, TUBB1, TPP1, RANGAP1, RPL27A, NUP93, DNAJC10, KRT8, RPS15A, CEP170, HSPA9, KTN1, GRB2, PSMD4, VPS4B, ACTR1A, NUP85, ISCA1, RNPS1, DCAF10, PCYOX1, GEMIN4, PSMB6, UHMK1, ZBTB5, ABCB6, H4C1, LTN1, EMD, MCM3, TFG, SLC25A12, UQCRC2, DHRS7B, ELP1, SEC13, UMPS, MSI1, DDX3X, TCP11L1, NCAPD3, RPSA, ALYREF, PSMA2, ACSL3, PHB2, DIPK1B, SSBP1, UBR5, HS2ST1, NLRP9, ACLY, SLC25A4, ECI2, KDM5A, MAP1B, KPNB1, PI4KA, TRAFD1, NUP210, RPL5, CDK8, TBK1, SLC25A6, RFC2, FARSB, AKAP13, RPLP0, ALDH3A2, RPL27, CCDC22, RPLP2, SNRPE, IGF2R, DSTN, PTPMT1, ALDH18A1, SLX1B, EEF1B2, MRPL37, HNRNPA2B1, GGT7, ATP5PF, APOB, ZNF638, KIAA1217, SLC3A2, RPS6, RPS16, DNAJC19, HK2, SFXN1, HSPB1, SLC27A4, MELK, POLR1C, NEURL4, AIFM1, GTF3C4, AURKB, IGF2BP1, TTC27, DDOST, P4HA2, FAF2, MCM7, NUP107, KPNA2, RPS14, YTHDF2, DLD, PSMB2, RPL8, TYSND1, PAICS, COG6, NPM1, CSE1L, BAG2, BRWD3, MAN1B1, WDR5, TAGLN3
